Paper: PMC12163601
Source: Rummagene, which extracts columns of genes from supplementary tables. Genes are given as human symbols even where the study used another organism, and not in the table's order.

Column: ccr-24-3780_supplementary_table_5_suppst5.docx-0-Unnamed_0
Genes (20): TIMP1, TCEA3, NAP1L1, GNAI2, LGALS1, C1S, HSPG2, CANT1, BGN, COXFA4L3, ITGB1, ABCC3, TJP3, VIM, CKMT1A, ST6GALNAC1, ESRP1, FAM3D, IGFBP7, B3GNT3
